Paper: PMC6240145 (part 7 of 16)
Gene lists read by software from the paper's tables and supplementary files (Rummagene). Names were converted to human gene symbols, whatever the organism studied; row order is not kept.

Column: EC-18-0329-s002.xlsx-OB_miRNA_targets-Unnamed_12
Caption: Supporting Data 1
Genes (1192): BBIP1, UBR4, FYTTD1, CENPQ, LRRN1, ADD1, EGLN1, TRIM65, ARL4A, EIF3M, TOR1AIP2, C2CD2, UBR5, SLC30A7, FBXO11, POGZ, TNFAIP3, ZNF322, KDM6B, TOB1, DYRK3, YTHDC1, LCORL, PARN, TK1, PLK2, LRRC58, RPL5, GARRE1, HIPK3, ZDHHC17, NCEH1, PGAP1, MKLN1, APPBP2, FAM222B, VEZT, OGFRL1, LONP2, CXADR, SLC33A2, UNKL, OTUD1, FAM167A, FLAD1, CTNNB1, OPA3, PTPN4, PDPR, RASSF8, NIN, RSU1, SECISBP2L, RAN, STK17B, PPP2R2A, PLEKHO2, PCCB, NAPB, CNOT12, CSNK1A1, SLC38A2, SLC39A6, ZKSCAN1, MYO10, OBI1, PRXL2C, HNRNPA2B1, CDC123, NIBAN1, CTSS, BRWD1, GLO1, ARHGAP5, ITGB8, ENPP5, NFAT5, RAB1A, FBXL5, PEBP1, LYN, KLF6, SLC16A1, BET1, OAS2, MOB1A, AGFG2, AFF1, TAL1, CHD8, COL2A1, SMOC1, CDC50A, MTA1, MCL1, XRRA1, NPEPPS, MSMO1, DUSP18, SACS, ARL4C, STYX, USP31, RGMA, HEATR1, MAP3K9, SDE2, RPRD2, SLK, SMAD3, COL4A2, CCNB1, PUM1, ZNF827, NFIB, CDC37L1, FRMD4A, ADIPOR2, HELZ, SLC37A3, RTCA, AARS2, CNOT6L, ZBTB43, GJA1, SDHA, KMT2B, ADAM17, FKBP7, LAPTM4A, NIPA1, SEH1L, SDCBP, UBE2K, ZNF43, ATG2A, EZH1, LMO7, RANBP2, RABL6, CHIC1, ARID4B, FKBP14, SMG1, PKD1, IFT38, TULP4, CSNK1E, DDX42, SPATA7, RNPS1, MED13L, CSGALNACT1, TMEM168, MKI67, FARP2, YOD1, EFCAB14, CELSR3, ZBTB47, PRPF8, IPO5, SERP1, CLDND1, FRMD4B, ASPH, MSI2, FAM199X, CCNT2, CFL2, POLR3A, RETREG3, RASSF5, UNC119B, S100A11, TBC1D2B, STK4, FHIP2A, POU2F1, HYOU1, SOS1, IRF9, CD2AP, TAOK3, PRC1, TIMP3, SH3BGRL, ASB1, UBE2G1, KDM5B, RIMKLA, SLC39A14, TTPAL, ANKRD12, TMEM33, PRRX1, PI3, MAGT1, XIAP, WDR37, IPO13, DERL1, GCNT4, CAMTA1, BTN3A1, MAP3K20, RAB22A, REST, CCDC71L, RGS4, SLC25A44, TIMP2, EAF1, KLHL15, NEK7, TRIM22, RND3, DPP8, ADAMTS1, TRIP10, ANKRD11, PRP4K, PHF20, HK1, NRBP1, USP46, SH3BP5L, TBC1D14, ZFHX3, RPS6KA3, TENT5C, CEP70, SBNO1, KCMF1, AHCTF1, CHD2, RRAGD, HMGA1, OGT, FMN1, STARD7, G2E3, NOVA2, PRKAB2, OAZ1, HAS2, DHCR24, APBB2, DICER1, ZNF134, ZBTB7A, ITGB1, WNK3, CCND1, ZC3H7B, TMEM123, FRMD6, DDX47, DCAF8, ARAP2, LIG4, ZBTB33, BNIP2, HERC1, ZBTB18, LIMK1, ARL5B, ATP6V0E1, IFRD1, EIF3E, POLR3G, IER3, NDUFS7, GOLGB1, RANBP1, NCKAP5, THAP1, CSTF3, IGF1R, PARD6B, FLT1, SGMS1, CEP120, OPA1, PCDH10, SREK1, UBXN7, ZFYVE26, PTGFRN, PLXNA1, ADAR, EIF3I, PIK3R1, VPS13B, ZNF19, YWHAB, PPP1R12B, ZNF738, SERINC1, C6orf120, BCL11B, JAK1, KHSRP, DNAJC13, TP53INP1, CSRNP3, U2SURP, ZNF611, STC1, ZNF598, PPP1R12A, MDM4, CGAS, PDE7A, CPED1, CEBPB, TUFM, MICA, GSPT1, ULK1, PRRG1, SRD5A1, SLC22A3, MAST4, H3C2, TLN1, TMX3, DCUN1D1, CYBRD1, ITGA6, ZFYVE16, NUP205, ZNF704, FRMPD4, UBE2Q2, HAUS8, MTCL2, ENO1, BAG5, ABAT, WSB1, ATP1B3, EEA1, ZNF12, CROT, GAS1, TRA2B, SNX17, DDX39B, TMED8, EPHA4, NACC2, B4GALT6, SGCB, ZNF264, LARP1, FZD3, DSC3, LPXN, DNAJC27, SCO1, PPP6C, ARRDC3, CUL4A, RB1, RPL13, LMBR1, CMIP, AKT3, USP28, TET3, FAABTP, RNF182, SCD5, IRS1, CCDC47, ZNF337, FBN2, CLTC, PRKAR1A, FOXD1, FOXJ2, COL3A1, SEMA7A, DSEL, CDKN2C, BUD23, C6orf62, SYTL4, EIF2S1, ZYG11A, TBC1D9, CSDE1, CHTOP, GFPT1, BHLHE40, ETV1, HP1BP3, AGFG1, ARL6IP1, ZNF224, CNOT4, RSPH1, IPO7, PRKD1, SIK1, WDR33, PFKP, EIF3A, CAV2, NUP58, MAN1A2, SF3B3, DPH5, TPRG1L, CRYBG3, PLAG1, EMP1, LIPA, ZMPSTE24, LRBA, MAP3K11, VAPB, CKAP4, COL4A1, COL6A3, FSTL1, PKIA, DSTN, WDR4, ARCN1, STX6, APP, ZNF800, DST, REEP3, FAM78A, NUCLEOLIN, WIPF2, BDP1, PPP3R1, NETO2, CKAP2, CHMP3, TNPO1, RHOA, HOXC11, SOD2, PTPRD, PRRC2A, ADGRL2, ZC3H4, ETNK1, GNS, NME4, C9orf40, FAM219B, RAB9A, LRIG3, DR1, ABHD2, VTA1, ANKIB1, MIOS, CPEB3, PAFAH1B1, DPP9, RNF4, NFIC, RAMAC, KDM2A, GAN, SAXO6, SMAD5, RPUSD3, MRPL17, KIF23, PPP6R1, ODR4, E2F1, RGMB, MVK, EPAS1, TAOK2, HYCC2, ANKFY1, CRK, CCDC14, TRPS1, CRIM1, TNFRSF10B, LASP1, ERAP1, ZBTB9, PALM2AKAP2, EXOC6, ZNF148, EXOC1, MYO1E, PCMTD1, CCNG2, RPH3A, RBBP9, DGLUCY, CPNE8, SCRN1, ANO6, PHF10, TGFBR2, UBE2W, CAV1, SKIL, NR2F2, ABHD5, RNF24, RIF1, TXN, CRY2, PHLDA1, CPNE1, HERC2, LPGAT1, DOCK4, MEX3D, RUNX1, SNX25, PELI1, ZNF81, CNOT6, C18orf32, JOSD1, SLC1A4, SFT2D2, BTG3, NHLRC2, TMEM25, CEP290, EGLN3, BTBD3, ITPRIP, RIT1, PRR15, ARPP19, MTHFR, SNX10, USP6NL, CEP350, SELENOI, PDZD11, SOCS1, PFN2, LEF1, FAM135A, HECTD1, CCSAP, EPS15, COMMD3, MIDN, AFF4, EXOSC10, ELK4, G3BP1, SFXN1, NRAS, SLC67A2, DEPDC1, MBTPS1, CDKN1A, TBCEL, QKI, ZC3H12C, PTP4A1, GOLGA1, SETD7, CBFB, MAST2, AJUBA, NHLH2, ZNF711, NMD3, PHACTR2, SOBP, GLS, PTP4A2, CYP19A1, ANP32E, DCAF10, VLDLR, ZBTB4, RBMS2, SCAMP2, RCAN1, SUSD6, RRM2, FOXJ3, RNF141, UGP2, PACRGL, SEMA4B, BEX4, GPR176, GBF1, MIDEAS, ATP9A, OTUD7B, TRRAP, SLC41A1, PPP2R1A, SAE1, MBOAT2, ZNF561, B4GALT5, CBL, FAM110C, ZNF880, RBBP6, SMU1, BCORL1, EEIG1, LCOR, KIF5B, GPR63, REEP5, KMT2C, ATXN1, CIT, WDR82, FRS2, CPSF2, WNK1, ATP2C1, TRIM71, PUM2, SASS6, ABCE1, MPRIP, FANCI, HIPK1, TMEM214, NCKAP1, PLEKHA3, IL17RD, SIPA1L3, SAMTOR, LNPEP, KCNB1, ADH5, FAM169A, ACSL4, PIK3C2B, KCNH8, DCBLD2, DHX33, ATG16L1, PRRC1, PSMF1, BAMBI, RNF217, ETS1, QNG1, MKNK2, NAP1L1, IPO9, LTA4H, DPY19L3, IRF1, AKAP17A, ZNF484, MAPK8, BTBD10, E2F7, CEP104, MYLIP, SLC23A2, DNAJB11, MLLT3, MOB1B, SNIP1, TTF2, PDCD4, PHC2, SESN1, CCP110, CHTF8, CELF1, JMY, TGFB1I1, DNAJB9, RTN3, PCNX4, EZR, ZDHHC20, C1QBP, MFN2, CCN2, GCM1, FBXW2, RASSF3, TJP1, TBC1D20, LIPT1, ATXN10, MAPKAPK3, BSCL2, MATR3, LRPAP1, SLC38A9, ZBTB6, PXYLP1, SLAIN2, CEP97, FAF2, ZFYVE9, ZNF180, KIF14, UBE3A, PPP1R3B, SPOPL, MYO1C, MASTL, ABCA3, CD48, LSM8, RSRP1, ZNFX1, NDRG1, NAPEPLD, DNM1L, GINM1, AKAP5, BRMS1L, ZRANB1, PANK3, EPRS1, MEF2A, TMEM127, CTSC, GTF2H1, C2orf69, PAK2, TCERG1, UBE2Z, CHRAC1, CELF2, TCF7L1, CAMK2N2, KMT5B, GPRIN3, PPP6R3, ABCA1, JPT1, CHD4, SEC61A1, RBPJ, MFN1, CREB5, PPIL2, DDX5, RIOK3, SLC2A13, PIK3C3, PRICKLE2, MLXIP, SPATS2, NSD1, TSC22D2, TMEM209, TSPAN12, CHMP1B, UEVLD, KIAA0232, VASH1, DCP2, AREL1, WEE1, CDC5L, WDR26, KCNK2, KLHL20, NHLRC3, SLC35F5, PHTF2, FRK, PPP1R15B, ERP29, MORF4L1, TSC22D1, SCAF4, NF1, UNK, SQSTM1, PECAM1, VEGFA, VPS72, ETFBKMT, CLSTN1, EDRF1, TCF4, CHST14, MAPK1, TMED10, BEND4, ZNF407, SCAP, MRPL10, SIRPA, FIGNL1, TAPT1, ZBTB5, GDF11, BICD2, TSPYL1, ZHX3, MANBA, RNASEL, ATL3, RAD23B, LRIG1, CXCL6, NKIRAS1, MKRN1, DHDDS, GNPDA2, HMGA2, ZNF875, REV3L, PSME3, OCLN, BTN3A2, MTMR3, GPD2, EIF4G2, PXK, KPNA2, TTC9, ROBO1, ZC3H6, ACSL3, KIF3C, ZNF202, LATS1, TENT5A, SETX, ZNF385A, CD81, AMMECR1L, ZBTB41, PARP16, TNKS2, ATXN2L, CKAP5, COA8, CCDC91, RDH11, SUSD1, ZNF217, RAB11FIP5, HBP1, YIPF5, SLC24A2, STK38, APH1A, CYB561D1, CDK17, MACF1, ARL1, RAB5B, ELOA, RAB11A, STK11, SSX2IP, USP3, RAB11FIP2, MTERF4, FLNB, PXDN, DLC1, GREB1, FJX1, GPR137B, RASA2, VANGL1, ADNP, MGAT1, AAK1, CD274, MAP3K2, SLC30A1, RASD1, PRKDC, ANKMY2, CPEB2, BMPR2, TAGAP, NSD2, FAS, ECT2, TEX12, GDF15, LIMA1, NUFIP2, EEF2, RPS6KA2, SMG7, WDR36, USP34, DENND5B, SLC9A6, DESI2, PRR14L, UBE2J1, GGNBP2, NUBP1, ICMT, VGLL4, MINK1, NAA30, ANKRD13C, LDLR, NR2C2, UBE3C, BTBD7, CCDC28A, ZMYM2, SIRT1, NLK, ZNF592, ROCK2, LZIC, DYNC1LI2, ARNT, TCP1, BMX, PKP4, ERO1A, MARCHF7, YAP1, TNPO3, CLOCK, DAAM1, ELMO2, GAB1, TPP1, TARS1, FAM91A1, ZNF622, FDPS, CAPN7, PITPNC1, GRAMD1A, RYBP, PRDM4, PTPRM, MOSPD2, UGCG, MBTD1, ZNF367, PNPLA8, SSH2, SAMD8, IKZF5, PURB, DMTF1, ODC1, SEC23A, PABPC4, SALL3, PLS1, SERPINE2, VCF1, PSMD13, DDHD1, TRIO, RBL2, TRIM32, ASF1A, ARHGAP12, TGFBR3, BPTF, GABBR1, UHMK1, TSPYL4, PRKD3, CTDSPL2, MTPN, LAMTOR1, ANKRD50, TTLL12, CLIP4, HNRNPA0, SOX4, BNC2, HACD2, TNFAIP1, OXR1, SLC25A36, EIF4G3, ARHGAP35, ELAVL2, SKI, F3, RUFY2, KIF13A, BRI3BP, SH3PXD2A, AGPS, CPT2, TET2, KLF3, TRAPPC14, TXNIP, ZBTB21, TUBB4B, SLC61A1, TRAM1, TAOK1, IL1A, MAP3K8, JPH1, DUSP8, VKORC1L1, NOTCH2, RUNX3, DNPH1, OCRL, TNRC6B, SAR1B, PUDP, CCDC50, ARID3A, KIAA0040, CHD9, SIPA1L1, MICB, FYCO1, ZNF714, NABP1, SERPINH1, PPA1, CCND2, NBL1, CCDC137, TMEM200C, NAMPT, ARHGEF10, SMAD4, GTF3C4, PDGFRA, MTMR4, SLF1, DDX31, STAT3, NOL9, PTBP3, CUL1, KATNAL1, GIGYF1, RHOC, TMPO, PACC1, ATAD5, NCOA3, RASL11B, CREBRF, KLHL18, SDAD1, CXCL8, SNX9, SEC14L1, CYP2U1, GIGYF2, STRIP1, RORA, TXLNA, UBE2D3, DLST, FGD4, PRDX3, AKAP9, URI1, RBBP7, SH3RF1, RRP15, SAMD9L, OGA, PDRG1, MAPK7, LARP7, CLDN1, RNF19A, PRCC, TNRC6A, SRPK1, FBLIM1, TRIM8, ZNF451, MAD2L1BP, PHC3, MFAP3L, HNRNPL, NPNT, PALLD, KIAA1191, SENP1, SOCS6, ANKRD52, DGCR2, EIF2AK3, ING3, GNB1, COQ10B, VDAC1, CCNI, TACC1, LINS1, METTL4, APPL1, KLF11, TUBD1, PSD3, THBS2, CEP57L1, MYL6, ZFP91, FUBP1, ZBTB38, UXS1, CAPN2, ITPKB, ATP6V1G1, TMEM64, PKD2, ELK3, MTF1, PAM, SNX18, AQR, UBE2B, USP16, SGTB, SHOC2, PBX3, SASH1, PCYT1A, CRTC2, HSP90B1, DUSP2, WDR1, SPIN4, RLIM, ARMC8, CLIC4, TFG, ZNF107, ZNF431, TPM3, ADAM9, PRCP, VPS37B, YTHDF3, KLHL28, ENPP4, SET, FBXO28, PLOD1, ZNF770, LMTK2, RNH1, CXCR4, TMEM245, STRN4, IL1RAP, BMAL2, LRCH1, FNDC3B, AIRIM, NNMT, RBM6, UBC, BBX, TMEM9B, RNF103, FEM1C, FEM1B, RPRD1A, NCOA6, SLC25A28, ARL9, TSG101, POLQ, CLPTM1, PANK1

Column: EC-18-0329-s002.xlsx-OB_miRNA_targets-Unnamed_13
Caption: Supporting Data 1
Genes (1192): LRCH1, TMEM214, CREB5, ANKMY2, CCDC91, OPA3, DPP8, OCRL, ELOA, SASH1, EIF3I, WDR33, DGLUCY, ZNF451, PHACTR2, TNKS2, NAPEPLD, TXLNA, NETO2, QNG1, IPO7, NUP205, CEP70, MOB1A, LTA4H, CD274, PIK3C3, WSB1, MAGT1, SEMA4B, HOXC11, PDZD11, PHC3, SMOC1, CAMK2N2, PRXL2C, CLIC4, KLF6, DYNC1LI2, FLAD1, MAST4, CFL2, DNAJC13, IFRD1, YTHDC1, LCORL, USP28, RAN, AREL1, LIMA1, RANBP1, DGCR2, HERC2, PARN, WNK1, COQ10B, SREK1, PPP1R3B, AHCTF1, TBCEL, PLAG1, FAM135A, RNF24, DSEL, APPL1, KIF3C, PPP1R12A, CHIC1, PRKDC, IER3, CDC50A, LRBA, LASP1, ANKRD52, HMGA2, WIPF2, NABP1, SPATA7, MKNK2, LYN, UNKL, DNPH1, MRPL17, WEE1, ZBTB6, YAP1, TNRC6A, AKAP17A, ROBO1, ARHGAP12, TRRAP, RPS6KA2, C2CD2, SUSD6, BTBD7, APPBP2, NCKAP1, UGCG, EXOC1, SNX17, IPO9, PALLD, CELF1, UBE2Z, DNAJB9, TSPYL1, MAPK1, UBE2B, ASB1, TRIO, POLR3A, MAP3K2, RAB11FIP5, CRYBG3, ZBTB5, RIOK3, CLDN1, DLC1, UHMK1, CSGALNACT1, CTDSPL2, ACSL4, FSTL1, BCL11B, ITGB1, SERPINH1, JPT1, NUBP1, DNAJB11, GNB1, LRRN1, LINS1, MAP3K8, SLC30A1, S100A11, SSH2, GPR63, E2F1, ZFYVE9, SNX25, MACF1, STK38, TACC1, ERO1A, ATXN1, EEIG1, DDHD1, RBBP6, DESI2, NUFIP2, FAM167A, ETFBKMT, CREBRF, AIRIM, ZBTB21, EIF2S1, DPY19L3, BET1, CEP104, PPIL2, SLC9A6, C9orf40, ELK4, PURB, VEGFA, PI3, UGP2, PRPF8, SAMTOR, HAS2, CLOCK, EIF3M, ZNF224, ANKFY1, SPIN4, POU2F1, GOLGA1, TMED8, ERP29, PARD6B, CEP350, KMT2C, FAM199X, GCNT4, PELI1, RPS6KA3, FKBP14, SDHA, SETX, BMAL2, FDPS, DEPDC1, ZNF180, TCF7L1, MLLT3, TJP1, VANGL1, RBMS2, RSPH1, FKBP7, KDM5B, TMEM33, GAS1, SLC1A4, ARRDC3, SEH1L, ZNF738, CHTOP, ITPKB, IL17RD, BRMS1L, RNF182, PKD1, FBN2, AKAP9, ZNF43, REST, JMY, ETV1, CSDE1, NKIRAS1, CRY2, ARL9, VCF1, DENND5B, ZNF12, NHLH2, PEBP1, USP34, ZMYM2, ADH5, ATG16L1, OTUD7B, PRKD1, PRR14L, HP1BP3, CHD4, RBM6, DCP2, RASL11B, ZFYVE16, VAPB, SACS, FAM219B, IKZF5, PRC1, ASF1A, CENPQ, IL1RAP, TRA2B, FRMD4A, TSPYL4, SLC35F5, PRRG1, ATL3, BPTF, NOL9, NSD1, KLHL15, MGAT1, CYB561D1, SDAD1, MAPK7, SEPTIN2, CCDC50, FRMD6, HNRNPL, CEP57L1, GTF3C4, ABCA1, AQR, PARP16, TTPAL, COL2A1, FGD4, RNF19A, LMBR1, CD81, SEC14L1, MAPK8, MATR3, SLC22A3, CPED1, COL6A3, LAPTM4A, GINM1, AGFG2, BEX4, HECTD1, TBC1D9, BMPR2, ATG2A, UBR4, TRAM1, TMEM9B, MIDN, SFT2D2, CD48, EFCAB14, CSNK1A1, CELF2, TMEM64, ZHX3, BTN3A2, NAA30, RHOA, DSTN, FAM91A1, CBL, TRAPPC14, PDCD4, PRKAB2, SDE2, EPS15, ZNF148, GJA1, KIAA0232, CPNE1, BAMBI, ADAR, SRD5A1, GBF1, SERPINE2, OBI1, NFIC, OAZ1, VTA1, RGS4, PAK2, ZNF81, CDC123, DST, FARP2, AKT3, RAB9A, SLAIN2, FJX1, TTF2, PRCP, ELAVL2, CPNE8, CXCL8, DSC3, RASSF3, SIK1, CAV1, ENPP4, NLK, RTCA, OPA1, LARP1, COL4A1, EMP1, ZNF264, EZR, EEA1, PCMTD1, DDX47, SOCS6, PTPRM, MFAP3L, ARID3A, TENT5C, CPT2, PCNX4, SCRN1, ZNF611, ZBTB18, FEM1B, IFT38, TRPS1, ZNF827, RETREG3, TTLL12, BCORL1, C6orf62, LRPAP1, USP3, CLIP4, NUCLEOLIN, THBS2, MEF2A, SH3PXD2A, UBE3A, SYTL4, UBE2Q2, FOXD1, NDUFS7, KLF3, RUNX1, TNFAIP1, YTHDF3, FAABTP, UBE3C, PALM2AKAP2, RNF103, HYCC2, REEP5, RPH3A, VGLL4, TPRG1L, WDR4, NCEH1, IPO5, WDR26, PHLDA1, LRIG3, PRP4K, FANCI, SKIL, TLN1, DCAF10, TNFAIP3, SFXN1, TIMP3, ANP32E, VASH1, FBXO28, SLC38A2, G3BP1, RNF217, TAPT1, GSPT1, SMAD3, PBX3, TXNIP, CHTF8, CCDC28A, SLC30A7, SF3B3, CXCL6, ZRANB1, ZNF714, MKRN1, PSME3, RIT1, DDX39B, EEF2, ZNF622, CTSS, METTL4, CDKN1A, TSC22D1, ZNFX1, LRIG1, PHTF2, ADD1, SHOC2, DLST, BNIP2, RORA, TRIM32, RGMA, TGFB1I1, USP16, PLS1, CUL4A, MPRIP, RUNX3, TAOK3, SEC61A1, ATP6V0E1, MORF4L1, CROT, FAM222B, SECISBP2L, SAE1, PAM, HSP90B1, STAT3, CHMP1B, NAP1L1, TRIM22, PRICKLE2, FAS, MAP3K11, TTC9, PPA1, CEP120, SGMS1, CLDND1, STK17B, ZFP91, RASSF8, QKI, COA8, VEZT, BEND4, CBFB, HYOU1, DAAM1, TAOK2, YOD1, MTMR4, JAK1, NHLRC2, PKP4, CHST14, CEP97, TNFRSF10B, LIG4, PRKAR1A, ABCA3, TNPO1, B4GALT5, TBC1D20, GPR176, IL1A, EDRF1, COL3A1, SOX4, DNM1L, AGPS, E2F7, DPP9, ZC3H7B, SEMA7A, DDX5, VDAC1, EIF3A, FOXJ3, ZNF598, RAB11FIP2, PANK3, EIF4G2, KLHL18, PRRC1, PHC2, TENT5A, PECAM1, RAMAC, LMO7, TBC1D14, KCNK2, BSCL2, BMX, WDR1, DHX33, HBP1, KLF11, TRIM71, NOVA2, TUBB4B, MIOS, EIF2AK3, PCYT1A, RUFY2, NR2F2, MTPN, OGA, STRN4, AAK1, BTBD10, PPP2R2A, ANKRD12, ADAM9, LZIC, ZBTB41, ENO1, SEC23A, RHOC, PSMD13, SIPA1L3, NPNT, APP, MAD2L1BP, SLC38A9, USP6NL, RBBP7, RPL5, GREB1, SLC67A2, PPP6R3, ZFYVE26, HAUS8, CKAP4, ABHD5, SLC16A1, DPH5, SLC25A28, BICD2, PKD2, MTHFR, SERINC1, SCD5, DHDDS, UBE2K, EIF4G3, PDPR, NUP58, ODC1, ZC3H6, TNPO3, OXR1, SGCB, ADIPOR2, DDX31, RAB5B, B4GALT6, DMTF1, NPEPPS, FBXL5, ZBTB9, RASA2, TAL1, FBXO11, ICMT, EPAS1, JPH1, ETNK1, ITGA6, TUFM, VLDLR, GNPDA2, MTCL2, HEATR1, GTF2H1, SPOPL, NSD2, PUM1, SQSTM1, IRS1, GAN, CTNNB1, UBC, MBOAT2, SUSD1, ADNP, UBR5, CHD2, MTF1, SNX9, KCNH8, ABCE1, PPP1R12B, ZNF484, KMT2B, SMG7, NCOA3, ZNF800, CYP19A1, RAB1A, GPD2, ELMO2, CHMP3, GARRE1, CCND1, ITPRIP, PSMF1, VPS37B, NR2C2, RASSF5, BAG5, BNC2, CPSF2, AGO2, ARCN1, PRKD3, NOTCH2, ENPP5, CYP2U1, SCAF4, RAD23B, TNRC6B, OAS2, ZBTB7A, LEF1, RPRD2, SLC24A2, RNF141, ARHGAP35, MANBA, KIF14, GCM1, JOSD1, AGFG1, NEK7, RRM2, HK1, NIPA1, THAP1, RASD1, RB1, KPNA2, HELZ, EZH1, FRMD4B, ZC3H4, TMEM127, ZDHHC20, CLSTN1, KHSRP, CLTC, KIF23, RIMKLA, CD2AP, BDP1, ZNF592, MYLIP, DHCR24, TOB1, RCAN1, PXK, CSNK1E, G2E3, PTBP3, HNRNPA2B1, AGO1, CAPN7, HIPK1, KMT5B, CCDC71L, DUSP18, LPGAT1, FYCO1, ATP6V1G1, ATP9A, SH3RF1, NFAT5, MKI67, MASTL, ARL4A, PFKP, GDF15, KIF13A, CXADR, MSMO1, FRS2, PPP6R1, ITGB8, RTN3, EXOC6, MYO10, PIK3C2B, CCNT2, ETS1, CAPN2, SELENOI, STX6, SMAD4, MSI2, IGF1R, TSG101, RBPJ, SPATS2, MICA, PRCC, CEP290, UBE2G1, DR1, PDRG1, KIAA0040, FAM169A, FLT1, ZNF561, CDK17, NDRG1, FBXW2, NIBAN1, DCBLD2, DNAJC27, TXN, MICB, SOS1, NIN, REV3L, XIAP, RPRD1A, PXYLP1, FAM78A, PUDP, ZNF367, PLK2, CLPTM1, NHLRC3, GOLGB1, LARP7, NCKAP5, MFN1, VKORC1L1, ZNF704, CGAS, GLS, CRIM1, CNOT6L, PFN2, PNPLA8, FBLIM1, GLO1, ROCK2, TOR1AIP2, CCNB1, EPRS1, POGZ, PXDN, FRMPD4, ZBTB33, DERL1, RND3, PACRGL, PITPNC1, PPP6C, APBB2, GRAMD1A, TK1, ARL6IP1, TFG, TEX12, NACC2, PLEKHA3, ASPH, LAMTOR1, SLC39A6, ACSL3, MLXIP, POLQ, PRDM4, CYBRD1, SIRT1, DYRK3, PTGFRN, SOBP, C2orf69, CRK, BTG3, SOCS1, POLR3G, CHRAC1, SNIP1, RRAGD, NME4, AFF4, TMEM168, TIMP2, MYO1C, PCCB, RYBP, TMPO, UNC119B, RSRP1, ZBTB47, MYL6, APH1A, TMEM209, EGLN3, EPHA4, CEBPB, MARCHF7, MRPL10, SLC25A36, CHD9, ZNF134, UBXN7, MTERF4, RAB22A, CCSAP, CTSC, ZNF107, SAMD8, ARAP2, MOSPD2, PABPC4, KLHL20, DDX42, SENP1, NRBP1, CCNI, TMX3, TMEM25, CCDC47, SLC41A1, KDM6B, LIMK1, NAPB, BRWD1, COMMD3, CCND2, RLIM, CCNG2, LIPT1, CCDC14, DUSP8, ADAM17, ZNF202, LATS1, SNX10, ARHGEF10, CNOT4, ARL4C, HACD2, RPL13, STK4, CMIP, TUBD1, TGFBR2, RANBP2, FNDC3B, CPEB2, AKAP5, SLK, OTUD1, MTA1, PTP4A2, FMN1, FIGNL1, CCDC137, RPUSD3, CCP110, STYX, ZNF19, USP46, GABBR1, WDR36, NFIB, CKAP2, TMED10, PRR15, ZBTB43, BBIP1, PKIA, TSPAN12, CAMTA1, TRIM65, TRIM8, MYO1E, ULK1, SLC37A3, GFPT1, KLHL28, TRIP10, UEVLD, TAGAP, NF1, TP53INP1, SAMD9L, SMAD5, FAF2, ING3, SKI, WDR82, TMEM245, HIPK3, HMGA1, ZBTB38, PTP4A1, EGLN1, USP31, BTBD3, ARID4B, GIGYF2, LPXN, RNASEL, RNH1, MBTD1, PLOD1, PACC1, LSM8, MAST2, KCMF1, SESN1, SLC61A1, PTPRD, PPP1R15B, ATAD5, WDR37, ADAMTS1, SGTB, SASS6, CDKN2C, SAXO6, RBBP9, CNOT12, SSX2IP, LDLR, STK11, SDCBP, GGNBP2, YIPF5, LMTK2, SETD7, PUM2, VPS13B, KDM2A, ANKRD50, TPM3, BRI3BP, MCL1, MEX3D, FHIP2A, C18orf32, LONP2, SERP1, AJUBA, ANKIB1, FOXJ2, STC1, LCOR, PRRC2A, ATXN10, SRPK1, GNS, ELK3, PCDH10, GAB1, ANKRD13C, LRRC58, MED13L, RRP15, SET, YWHAB, URI1, CDC37L1, SMG1, ARMC8, BUD23, MINK1, MFN2, CKAP5, TULP4, IRF9, TMEM123, ZNF875, NCOA6, CHD8, MKLN1, COL4A2, DUSP2, ZYG11A, DCAF8, MOB1B, BTN3A1, TARS1, FAM110C, MAP3K20, UBE2W, ODR4, PRDX3, MIDEAS, RDH11, UXS1, ZDHHC17, ANO6, CNOT6, ADGRL2, FEM1C, ATP1B3, SBNO1, UBE2J1, SLC39A14, C1QBP, NAMPT, AFF1, ZNF880, ATP2C1, PLEKHO2, KCNB1, SH3BP5L, SLF1, ECT2, SMU1, PHF10, ERAP1, CIT, SCO1, GPRIN3, CDC5L, SLC25A44, MVK, ZNF337, REEP3, ATXN2L, PDGFRA, KIAA1191, GIGYF1, SAR1B, MAPKAPK3, IPO13, TPP1, UNK, FLNB, ZFHX3, PPP3R1, PRRX1, ARNT, TET3, ZNF770, HNRNPA0, XRRA1, KATNAL1, PGAP1, ZNF217, ARPP19, MAP3K9, OGFRL1, DICER1, CSTF3, RBL2, AMMECR1L, SLC2A13, TSC22D2, IRF1, GDF11, TMEM200C, PDE7A, F3, MDM4, GPR137B, EAF1, ARHGAP5, VPS72, ARL5B, BBX, OGT, SIRPA, CELSR3, CUL1, LIPA, ANKRD11, SNX18, PPP2R1A, PAFAH1B1, ZNF407, TCF4, ABHD2, CCN2, STRIP1, NMD3, FUBP1, FZD3, RNPS1, HERC1, SIPA1L1, RIF1, ZNF385A, TAOK1, C6orf120, ZNF322, NRAS, CSRNP3, ZKSCAN1, RABL6, ZNF431, TCP1, MAN1A2, CXCR4, U2SURP, UBE2D3, ABAT, RGMB, PANK1, SLC33A2, TET2, SLC23A2, ZMPSTE24, PSD3, RNF4, PIK3R1, PTPN4, PLXNA1, EIF3E, TBC1D2B, SALL3, TCERG1, RSU1, ZC3H12C, ZNF711, FRK, CPEB3, CAV2, WNK3, DCUN1D1, DOCK4, FYTTD1, PHF20, SH3BGRL, EXOSC10, KIF5B, NNMT, BHLHE40, CRTC2, TGFBR3, MBTPS1, SCAMP2, OCLN, MTMR3, RAB11A, LNPEP, ZBTB4, ARL1, SCAP, AARS2, STARD7
